Paper: PMC10901893
Source: Rummagene, which extracts columns of genes from supplementary tables. Genes are given as human symbols even where the study used another organism, and not in the table's order.

Column: 41467_2024_46047_MOESM4_ESM.xlsx-Figure_3-Unnamed_1
Genes (6): C11orf65, IL10, IL22, IL37, IL6, TNF

Column: 41467_2024_46047_MOESM4_ESM.xlsx-Figure_6-Unnamed_4
Genes (193): ADAP2, ADORA3, AIF1, ALDH1A2, ANG, ANKRD50, ANPEP, ARHGEF11, ARPIN, ASGR1, ASGR2, ASPHD1, ASRGL1, ATF3, C22orf42, C9orf72, CARD9, CAVIN1, CCDC149, CCL24, CCL3, CCR2, CD101, CD14, CD163, CD163L1, CD300E, CD300LB, CD302, CFP, CLEC10A, CLEC1A, CLMN, COL22A1, CORO1B, CPED1, CPPED1, CPVL, CREB5, CSF1, CSF3R, CST3, CTTNBP2, CXCL9, CYBRD1, CYP2S1, DAPK1, DNAAF9, DOT1L, DSC2, EDNRB, EEPD1, EGR2, EMP1, EPB41L3, F3, FABP4, FCER1G, FCGR1A, FCGR2A, FCGR2B, FCGR3A, FCGRT, FCN1, FHAD1, FLT1, FOS, FPR3, FUCA1, GAPT, GARIN4, GAS7, GEM, GPC4, GPR162, GPR82, GREM1, HIVEP3, HNMT, HOMER1, HS3ST1, IFITM3, IFNGR1, IGFN1, IL1RN, IL36B, IL36RN, INHBA, IQSEC2, ITGA7, JDP2, KCTD12, KDM6B, KLF4, KRT79, LACC1, LGMN, LILRA5, LILRA6, LILRB2, LILRB5, LMO2, LOXHD1, LPAR6, LPL, LRP1, MAFF, MEFV, MFSD12, MILR1, MMP1, MMP7, MPEG1, MS4A14, MS4A6A, MS4A7, MYCL, NAGA, NAIP, NCF4, NFXL1, NHS, NID1, NOD2, NRG1, OCSTAMP, OLFM1, OLFML2B, P2RY6, PAK1, PAQR5, PDGFA, PID1, PIM3, PMP22, PPARG, PTGFRN, RASGRP4, RCN3, RGCC, RGL1, RGS12, RGS16, RNASE1, RNASE6, RNF135, RNF217, S100A4, S1PR3, SAMHD1, SCG5, SCIN, SECTM1, SERPINE1, SH3BP4, SIGLEC1, SIRPB2, SLC1A4, SLC46A1, SLC46A2, SLCO4A1, SMAD6, SPINK1, SPOCD1, SPP1, SPRY2, STARD13, TBXAS1, TGFBI, THBS1, TIE1, TIMP4, TIPE3, TLR5, TLR7, TM4SF19, TMEM170B, TMEM86A, TMIGD3, TMT1B, TNFRSF21, TNFRSF8, TNFSF14, TNFSF15, TRIM36, TRIM9, TSHZ3, VMO1, XIRP1, ZFHX3, ZNF467, ZNF503, ZNF710

Column: 41467_2024_46047_MOESM4_ESM.xlsx-Figure_6-Unnamed_5
Genes (195): ADAP2, ADORA3, AIF1, ALDH1A2, ANG, ANKRD50, ANPEP, ARHGEF11, ARPIN, ASGR1, ASGR2, ASPHD1, ASRGL1, ATF3, C22orf42, C9orf72, CARD9, CAVIN1, CCDC149, CCL24, CCL3, CCR2, CD101, CD14, CD163, CD163L1, CD300E, CD300LB, CD302, CFP, CHN2, CLEC10A, CLEC1A, CLMN, COL22A1, CORO1B, CPED1, CPPED1, CPVL, CREB5, CSF1, CSF3R, CST3, CTTNBP2, CXCL9, CYBRD1, CYP2S1, DAPK1, DNAAF9, DOT1L, DSC2, EDNRB, EEPD1, EGR2, EMP1, EPB41L3, F3, FABP4, FCER1G, FCGR1A, FCGR2A, FCGR2B, FCGR2C, FCGR3A, FCGRT, FCN1, FHAD1, FLT1, FOS, FPR3, FUCA1, GAPT, GARIN4, GAS7, GEM, GPC4, GPR162, GPR82, GREM1, HIVEP3, HNMT, HOMER1, HS3ST1, IFITM3, IFNGR1, IGFN1, IL1RN, IL36B, IL36RN, INHBA, IQSEC2, ITGA7, JDP2, KCTD12, KDM6B, KLF4, KRT79, LACC1, LGMN, LILRA5, LILRA6, LILRB2, LILRB5, LMO2, LOXHD1, LPAR6, LPL, LRP1, MAFF, MEFV, MFSD12, MILR1, MMP1, MMP7, MPEG1, MS4A14, MS4A6A, MS4A7, MYCL, NAGA, NAIP, NCF4, NFXL1, NHS, NID1, NOD2, NRG1, OCSTAMP, OLFM1, OLFML2B, P2RY6, PAK1, PAQR5, PDGFA, PID1, PIM3, PMP22, PPARG, PTGFRN, RASGRP4, RCN3, RGCC, RGL1, RGS12, RGS16, RNASE1, RNASE6, RNF135, RNF217, S100A4, S1PR3, SAMHD1, SCG5, SCIN, SECTM1, SERPINE1, SH3BP4, SIGLEC1, SIRPB2, SLC1A4, SLC46A1, SLC46A2, SLCO4A1, SMAD6, SPINK1, SPOCD1, SPP1, SPRY2, STARD13, TBXAS1, TGFBI, THBS1, TIE1, TIMP4, TIPE3, TLR5, TLR7, TM4SF19, TMEM170B, TMEM86A, TMIGD3, TMT1B, TNFRSF21, TNFRSF8, TNFSF14, TNFSF15, TRIM36, TRIM9, TSHZ3, VMO1, XIRP1, ZFHX3, ZNF467, ZNF503, ZNF710
